Paper: PMC11663782
Source: Rummagene, which extracts columns of genes from supplementary tables. Genes are given as human symbols even where the study used another organism, and not in the table's order.

Column: mmc2.xlsx-SupplTab7-Gene
Genes (2394): TMCO1, VGLL4, RNF7, EPG5, SRSF1, RAB5B, TBC1D14, ZFP36L2, VPS51, TRAPPC2, CR1, RTN4, BORCS7, ACTG1, MILR1, RTCB, UPF1, NFATC3, TLR4, IREB2, IL4R, TXN, TAF15, NDUFB4, SBNO2, TOMM20, HVCN1, APOL1, PCBD2, GIGYF1, SGF29, SAT1, UBB, SRSF7, PILRA, UBQLN1, GNPDA1, GBGT1, PHB2, BDP1, HIGD2A, GOLT1B, UPP1, SRRM2, PRKAG1, ANAPC1, PIN4, EIF3H, ZDHHC21, TSPAN17, CD38, RBM3, TMED10, RFWD3, COX7A2L, MITD1, USP6NL, IL17RA, VPS26A, SNX10, CCDC170, FERMT3, RWDD1, FADD, FBXL12, BBC3, CELF1, GPATCH2L, RANBP2, RBBP8, NFE2L1, POFUT1, SMYD3, ARL6IP6, ZNF746, TMED7, HEBP1, EIF4A1, SHPRH, RPRD1B, FAM107B, KLF7, TNFAIP3, EIF3A, PAK1, SMARCA4, KLHL5, CCNL2, TRIM25, EZR, PDE7A, HNRNPAB, GLRX, SH3BGRL, PREX1, MGST1, ITGB1, SLC39A1, VDAC3, RNF2, EIF4E2, CPSF7, SMIM3, RNASE2, CEACAM1, CEP350, EIF4ENIF1, TSC22D3, PYGL, PIK3R6, TIMM8B, PDRG1, UBL7, SLC45A4, PCYOX1, THEMIS2, SPTSSA, CFLAR, SMG1, ZNF652, GNA12, VAMP2, CDC40, CAND1, NCOA2, SASH3, LARP7, SLC25A13, IRF3, COMMD6, DEDD2, SMCO4, UBXN4, MRPL47, CARD6, REEP5, DOK1, SNRNP35, KIAA0586, ACBD5, MYCBP2, TOMM7, KMT2D, SLFN5, UGGT1, ZNF800, ARL6IP1, TMEM9B, MPHOSPH8, TCF25, SELENOK, RMND5A, PGAM5, LRPAP1, TMEM33, SOCS3, GXYLT1, ATG4D, SLFN11, ANXA4, SAMD4B, RNF181, MOB1A, MLKL, TMEM11, FBRSL1, TNFRSF25, SLC43A2, SIK3, PCF11, KLHL36, SLC3A2, PRDM4, SPG21, CHD7, HNRNPF, NCOA3, CAP1, PSMB9, NDC80, GGPS1, SLC25A5, ITK, P2RX4, SNX9, CCR2, SF3B1, ATP6V1A, STAT1, DEGS1, DPYD, CLIP1, NR2C2, NFE2L2, MLEC, CENPC, ARHGAP15, EIF3F, EPB41, RIPOR2, PPP2CA, EEA1, TAF3, DNAJC27, CPT1A, TACC1, HCFC1R1, TRIB1, ETFRF1, DR1, CTSB, ANKRD33B, CKAP4, ZYX, MYD88, OS9, DDX3X, HP1BP3, MYLIP, RHOC, HADHA, C6orf62, RNF146, TMEM127, PKM, CREBZF, CHURC1, RHOG, SRC, RAB6A, KLF16, CUL3, MLLT3, LGALS3, TOR1A, MIMS2, LTB, RAD23B, EED, CCNDBP1, ACSL5, CYTH1, GTF2H5, HDAC3, TIMP2, MAP3K1, HMGA1, LANCL1, EHD1, IPCEF1, NIPBL, LMNB1, SLC30A9, COPS2, RC3H2, AFG2A, TAGLN2, FAM193A, CAPN2, SMPD1, PDHB, NAPA, IL15RA, PLAUR, API5, ODF2, EBF1, RASGRP1, KIF13B, CPNE3, SRPK2, SAMSN1, RBM39, LITAF, EOMES, SAMD9, LASP1, PLCB2, ZNF385A, PPA1, PPP1R3D, ARL8A, PPID, LMAN1, TLR6, MORF4L1, USF2, RBM43, SMG6, KMT2C, HMCES, PIK3CB, TMEM140, PDCD4, RNF220, PSMA5, SLC25A24, WASF2, RGCC, N4BP1, NDUFS2, EXOC8, PTPA, TMED9, OSTC, MYL6, LDHA, SMC1A, DNAJA2, CSF2RB, MOB3C, LSM6, PGAM1, EXOC4, ARPC2, IL16, GCLM, RIC8A, MGAT4A, ZNFX1, RGL2, MXD1, PSMB6, TP53, GLIPR1, MYDGF, NDUFB6, CD226, EIF5, SCARB1, GRAMD1B, CCAR1, TPM3, PLEK, THBS1, ANG, PELI1, CDK5RAP2, SLC25A39, SRI, CHD3, CSNK1A1, DENND5B, FNDC3A, MSI2, ST13, HNRNPL, MAN1A2, PITPNM1, LAPTM4A, PRKAR1A, CEBPZOS, OFD1, CCL5, MTSS1, PSMB3, SRSF3, AKAP7, CCDC71L, CHM, CTNNB1, HUWE1, MED13, BRD8, EIF1, GNAS, FLII, DOCK10, CERK, UBE2G1, DICER1, CD300LB, TATDN2, EIF3E, ZFR, MYO18A, SMPDL3B, PDLIM7, LSM10, NDRG3, LRP10, SF3A2, PPP1R11, MFNG, STAU1, TTC14, OSBPL9, DHX38, HMGB2, LGALS8, RBM25, LYN, EIF1B, NECAP2, PTGS2, EIF1AX, TCP11L2, TMEM147, NABP1, DDX39A, EIF3I, MFSD12, EDEM2, SUZ12, GPR141, RAPGEF2, ANAPC16, PPP6R3, ATRAID, IFIH1, SETX, SAMD9L, VCPIP1, PMAIP1, SOD2, UBL5, LRBA, RBM47, ATP6V1D, LFNG, SPG7, TPP2, ALYREF, LSM5, PRDX6, MED28, XPC, CHD9, PCMTD2, RGS19, ALAS1, NPC1, NSD1, PRR13, TNFRSF4, YIF1A, ZC3H7A, UBE4A, PRDX3, STEAP4, JAK1, IFIT1, NDUFS5, MARVELD1, IRF2BPL, CD48, RBMS1, FOSB, MTPN, ARL4A, TRIR, AGO4, DTX3L, HLA-DQB1, PHF5A, ANKIB1, PNPT1, MRPL33, MANF, SLC48A1, BAIAP2, LRRK1, MAP7D1, ASXL1, TMEM258, NCEH1, DRAM2, DHX58, EEF2, ANKRD11, SEC11A, RNF13, NOL7, CD63, F5, ARHGEF7, STAT3, ST8SIA4, NAA10, TES, BCAP29, MRPL55, SCFD1, PPDPF, HIPK2, NAPG, GBP4, CNIH4, ATE1, HMGN1, BZW1, PPBP, LPP, SPAG1, RAB32, YWHAH, ZSWIM6, SNN, DGKA, UVRAG, TMCC1, RNF38, DSTN, CD164, COPB1, MARCKSL1, MRPL13, MRPL45, PHAX, GPKOW, KBTBD7, CORO2A, SSB, RSRP1, MTMR9, ZNF280D, PDCD10, COX7B, CDK19, CARD11, PSMD4, PDHA1, ERBIN, CCDC125, ABHD4, OST4, KIF1B, ARPC4, IER5, WSB2, GUSB, SNRNP70, UCP2, FBXL5, CD180, NDUFB9, CAPN1, PSMB8, PARP9, ZFAND6, TSPAN14, CD274, ADAR, RPRD2, PFDN2, SLC25A20, TTC32, DCAF7, CELF2, GADD45B, PITPNC1, RBM38, BLOC1S1, LYL1, TMEM50A, CA5B, CCNI, TIAM1, MAPK8IP3, RAF1, SCP2, XBP1, MTRF1L, PTGIR, METTL9, MAML2, ATP1B3, CLDND1, KIAA0040, EXOC2, MID1IP1, PIK3C2A, AZIN1, ZNF654, HPSE, ARSA, HCK, CLPTM1L, DAB2, RHOA, SYPL1, DNASE2, TCIRG1, LAP3, RBX1, TMEM87A, ITGB1BP1, QRICH1, ARG1, ADPGK, CDC42, ARHGEF3, YTHDF2, HINT2, ZNF830, VAMP8, FBXO32, AAGAB, SESN3, PSMD14, CYLD, PHC2, TMEM167A, BRD1, NEU1, PHLDA1, ELF2, TLNRD1, ING3, EXOSC4, ASH1L, TCEA1, S100A9, PARK7, POLR2J, TGFB1, PF4, CAST, PLCG1, PIBF1, CDC42SE1, HIGD1A, ATP2B1, GOLGA4, RSBN1, LCP1, HP, POMP, ADAM10, MANBAL, GSTM3, LARP4B, SH3GLB1, ARHGAP12, ELK3, CNR2, PBX2, ARHGEF1, PRELID3B, WDR13, RSPH3, ZCCHC17, SOCS1, NDUFA13, BOD1L1, DENND6A, FOS, ZDHHC3, PLXNC1, PPM1G, IMPDH1, ARMC10, MCPH1, CTSS, ANXA5, EMILIN2, PATL1, WDR26, MAP4, ATM, NRF1, SAP30L, PHF11, RBCK1, BAZ1A, PRKCH, PCNX1, CD8B, SERINC5, CNBP, S100A8, ATP6V1H, MEF2C, TNRC6C, RSL1D1, MKKS, TOR1B, FKBP15, CDK4, SEC23B, CPNE1, PFDN5, GRN, CD68, LYZ, RALBP1, MPRIP, RINL, MRRF, DDX24, UBA7, MCL1, AGO2, OPTN, GKAP1, TUBA1A, FIS1, IQGAP1, ATP6V1G1, KDM2B, MCTP2, TRAPPC6A, PSMA7, MED7, NFKB1, PABPC1, PTP4A2, PSMB2, CD151, SRSF5, TRIM44, ANAPC15, H6PD, EIF3J, RALB, ADGRE5, MYOF, FXYD5, RAPGEF1, PLPP5, KANSL3, COL27A1, PRRC2C, PLA2G7, TFEC, NBEAL2, ANP32B, ADAM9, STK40, PSD4, TTC39B, NUP50, TSC22D2, FBXW5, JOSD1, RERE, GSR, GZMH, CNP, IFIT3, PRP4K, NAXD, REL, PIGG, ZC3H13, PFN1, MYL12A, ADPRH, SLA, MED31, SREBF2, TRAPPC10, TSPAN32, GZMA, OTUD1, EIF4A3, RAB9A, MXD4, RBM33, PPP3CB, TRAF3IP3, SMIM20, PYGO2, P4HB, HK1, TANK, TMEM154, NCR1, GLS, ENTPD1, FOCAD, MRPL34, ARGLU1, ARF1, CLK1, SYTL1, ALDH2, DNAJB1, PLSCR1, CORO1C, CAMK4, CGGBP1, HMGB1, EVI2A, DEK, ZMAT5, LAMTOR1, EMP1, PACS1, BAK1, MAP1LC3A, RNF19B, EVI2B, IGF1R, RBM8A, TNFAIP2, PSMD11, ACSL4, GATAD1, CSF1R, PURA, TYROBP, DDX60, LMO4, TRPM2, DBP, OSTM1, ZFP36L1, NCOR2, TBXAS1, RAB3GAP1, SP2, RCN3, ADIPOR2, DENND4A, CREBL2, EVL, EGLN1, NOP53, DOCK4, SCML4, RNPC3, JAML, ARAP2, BTG2, SGPP1, ABCC1, ATP11B, HEXIM1, ETFB, SH3BP5, JMJD1C, POLR2L, IRAK1, SYNE2, MAPK7, MMADHC, MRPL36, FKBP2, STAT2, RIDA, TIPARP, BRD3, LUZP1, ANXA2, GLRX5, NGDN, SNX3, CTDP1, EFNA5, C16orf54, LNPK, GADD45A, BANF1, MTDH, CTLA4, ZC3HAV1, CD44, MAPKAPK2, SEC61A1, CYBB, GAPT, VASP, SEM1, APLP2, DAPK1, TMEM165, SPATS2L, RUNX2, IDH3A, JPT1, PHF21A, ATP2A2, PEX11B, VEGFA, LAMTOR5, LONRF1, SSH1, CWF19L2, APEX1, ALDOA, PLRG1, PAK2, TEC, AKT1, ITPR2, ZMPSTE24, UNC119, GABPB2, PHF2, GM2A, AKAP8L, HNRNPUL1, UFC1, TBL1X, CREBRF, SKI, MRPL1, KAT6A, PSMD8, ASCC3, PPTC7, LRG1, WBP11, ZNF770, DCTN5, RGS18, CAPZA1, PRKX, MICAL1, VTA1, TZMP1, LST1, LIMD2, TMEM184B, POLR1D, GTF2I, SNTB2, ABLIM1, ITGA4, PDIA3, SERPINB1, GK, IFI44, NRAS, DYRK2, TMED2, CDC5L, TMT1A, NR3C1, PSMC6, PYURF, BIRC3, NFKBIA, RIN3, GOSR1, MOSPD3, MAP4K1, PLP2, PRPF38B, PRR7, PPP1R35, IER3IP1, PSMB5, TRAK1, SLC35A2, UTRN, DNAJC5, RUBCN, RNF103, IMP3, DDB1, KAT5, SERP1, TNRC18, ARF4, ZZEF1, CALM2, FAS, SRP9, SNAP23, PNISR, UBE2S, MBOAT7, EIF2S2, ERP44, COX8A, NDUFB11, TRAFD1, VPS13A, USP32, VRK2, AMD1, ITGAL, DUSP1, TMEM71, PCBP2, EXOC7, ERC1, TPT1, PNPLA8, HMGCS1, AHCYL1, TANC2, MLLT11, MMP8, TBC1D2B, MINDY2, TMCC3, SNX20, FCGR3A, LRRC8C, NLRC5, JCHAIN, IFT20, ARHGAP9, BRWD3, EIF4A2, MGST3, KAT7, TNFRSF13B, PDXDC1, CD6, DUSP2, ACTN1, BFAR, CEP170, RHEB, FBXW7, NUDT3, PPP1R18, MOB3B, ZEB2, CD86, TSC22D1, PCBP1, MRPS25, GHITM, PSMD1, COX20, TCF12, OAS2, OSER1, EIF4H, RETN, HIP1, ANXA11, PIGA, PPM1A, SLC71A2, PLEKHG2, FUS, FBXO11, CCR1, HIVEP1, GRIPAP1, EXOSC7, PTPN2, SPINT2, CBX3, FTL, RAP1GAP2, IGF2R, ITGB2, NUB1, EIF6, FAM133B, WASHC2A, NFKBIZ, MMS19, FAM3C, RARA, KHDRBS1, GBP2, BTG1, GAK, STX16, CD300A, RAP1GDS1, MAPK3, ATR, VAMP5, TDRD7, UQCR11, KMT2A, GLUL, CCDC88C, CD3G, TTC33, PHF20, VPS13D, SRA1, CD82, IDH1, UBE2F, UBALD2, GTF2A2, NCF4, HSCB, VPS18, TMEM164, EIF4EBP2, GPBP1L1, TM9SF4, RNF19A, AP1G1, HIF1A, EPSTI1, IL2RB, NAP1L1, SERTAD2, NUCB2, JDP2, TRIP11, BCL2, TBC1D9B, CAPG, CD37, NEDD9, PLEC, HNRNPA1, SENP1, ARID5A, PIK3R1, RBBP6, LAMTOR4, SCAND1, HNRNPH1, FOXP1, SNX27, PRDX5, RBMX, XRN1, MAX, CYFIP1, GDI1, VPS35, PARVB, UBXN8, CLIC1, VDAC2, KLF9, MPC1, PDE4B, SLC35A5, CPEB2, KIAA1191, MDN1, MYC, COX17, GYG1, UFL1, COMT, LARP1, FRAT2, METRNL, ADRB2, KCNQ5, SLC44A2, JUND, BBX, CMTR1, RBM22, TNFAIP6, HSPA5, MBD6, RAB7A, TPMT, ESYT2, SQLE, DSTYK, DCP1A, TMEM43, KLF2, DDX17, ZCCHC24, FDPS, MRPS14, DRAP1, MICU1, BST1, RELB, DDIT4, SMAP2, NAGK, NDUFB5, LBR, MAST3, AMFR, VAPA, GPALPP1, ATF3, LUC7L3, ZBTB7A, EIF4G2, CEBPD, SPAST, RAB21, STIM2, SLK, TSG101, TMSB4X, PPP1R2, DHX30, SFT2D2, CBLB, ZNF592, PPP6R2, LYST, RING1, CDK2AP2, CD300E, MS4A6A, DAAM1, TM2D3, RAB1A, COXFA4L3, P2RY1, RACK1, NME3, RTN3, CCZ1, CDR2, DAPK3, DOK3, YIPF4, COPB2, HTATSF1, P4HA1, DAZAP2, BRI3, ATP6AP2, CASP1, CYTH4, RASGEF1B, IL1RN, RNF126, UBE2L6, ZNF609, SET, NCKAP1L, CERS2, PARP4, RNF213, ZNF831, PRKCSH, EMC6, ASAP1, TNIK, PRKCA, EPC1, ARHGAP26, HOXB2, CDKN2D, SKAP1, GON4L, SLC25A28, SMARCA5, LTA4H, PLIN2, IARS2, PWWP2A, VPS13C, IFI35, MAPK14, CEP162, FCHO2, ABTB1, TNKS2, SUPT6H, NMT1, VCAN, ZNF292, RAB10, PUM1, ZNF274, SIPA1L1, HNRNPDL, TBC1D1, SEMA4A, NDUFA12, PAXBP1, CSNK1G2, ELF1, QNG1, PLEKHG1, B2M, FRAT1, PTPN1, HECTD1, BPGM, METTL3, PHIP, PTGES3, UBE2L3, BLVRA, LAGE3, HINT1, UCKL1, ERGIC2, PARP12, RABGAP1L, FURIN, CABIN1, ARPP19, ASXL2, CYTIP, EML2, CCDC186, CD74, RNF145, SRP72, HSPD1, AIM2, PSAP, PIGX, CALM1, SDHB, PLA2G4A, ADAM17, CLEC4E, UBA3, NISCH, AP2A2, EXOC6, GBE1, COQ7, TRIM14, NDUFAF1, TLR2, RETSAT, ANP32E, NIPAL3, HELZ, PIAS3, NDUFA1, ZC3H15, ANKRD44, ECI2, NDUFC1, PIGK, LSM7, GRAMD1A, ITGB4, XAF1, CNOT2, CHPT1, SRP54, CDA, SGK1, BCL2L1, MED13L, ARID3A, HERC1, CRY1, SDCBP, PLCB1, CCDC59, MCTS1, CYFIP2, AP2S1, HGSNAT, TTBK2, ZMYM2, ZNF787, RAB20, MNDA, MRPS18C, MTCH1, FOXJ3, SGMS1, UBR4, SURF6, MARF1, AQR, LENG8, CDYL2, SLC38A1, EMC7, G3BP2, MS4A1, THOC7, PSMD3, CSNK1E, MPDU1, WBP1L, LRIF1, B4GALT5, LPXN, TRIM21, TOGARAM1, CHD6, CTDSP2, FAM20C, SUGP2, BAZ2B, ARRDC3, KAT2B, TPK1, NFKBID, TAF12, ZBTB20, TAP1, ARHGEF2, TRAK2, COPS9, C1GALT1C1, VMP1, RNF157, SLFN12, HEXA, KLF6, LY86, POLR2K, CRYBG1, SUDS3, COMMD4, CTSH, METAP2, CUL1, CALCOCO1, TNFSF10, BASP1, GPRIN3, RUBCNL, LPCAT3, SAR1A, IL10RB, LRCH3, EIF4B, WASHC3, ISOC2, PRRC2B, IFNGR2, PLEKHO2, GPR171, LRRFIP2, ABCA1, CD24, PPP1CB, SH3KBP1, MTA2, SPEN, CHD4, RNF125, HFE, SLC25A37, FCER2, TMEM175, THOC2, ZDHHC20, SDF2L1, ALCAM, MAP3K12, PRRC2A, LAMP1, RASSF3, NT5DC3, NIN, RAC1, M6PR, TRA2A, CREG1, GOLGA1, NDUFB3, F11R, PGD, GTPBP2, RSBN1L, FBXO30, SETD1A, YLPM1, CFL1, KAT8, SEC22B, MECP2, ZZZ3, SELPLG, CTSD, PSMA3, NDUFB1, CAPRIN1, PIKFYVE, RALGPS2, SH2B3, PPP4R2, ACTR3, MRPS33, GCA, PTK2B, TOR1AIP1, IRF1, MAP3K5, RAC2, PITPNA, CDK12, TNRC6A, PSMC2, MSRB1, ATP10A, FDFT1, S100A10, NUDT4, VAMP4, DDX5, RASAL3, EIF3L, CMPK2, SPPL2A, RRP36, ARL6IP5, INPP4B, SLC12A6, ZFAND2A, GAPDH, TECR, THEMIS, CLEC5A, CUTA, CD69, C9orf72, MKLN1, PI4K2B, OPA1, RICTOR, NR1D2, EML4, GSDMD, MKNK1, MBNL1, POLDIP3, PTPRJ, MLLT6, ATL3, PTPRC, ARHGEF10L, CHCHD1, CBX1, DGKH, HERC4, TMEM88, DBR1, FPR1, SYNE1, AGPAT4, LPIN1, TMEM156, SULF2, GSTP1, CNPPD1, SCAF1, TMEM242, DLG1, GPR65, NPTN, MOSPD2, PLIN3, TMSB10, ZNF598, DIS3L, IDS, GALNT1, UFD1, CDC42BPB, ZC2HC1A, ARIH1, STX3, NKTR, PYROXD1, CPEB4, DYNC1LI1, ASAH1, EEF1D, HNRNPA0, CREB3, SHISA5, AP1S1, C1GALT1, EEF1B2, PAGR1, MPP1, RELL1, VTI1A, RIN2, TUBA1C, GRK6, DDHD1, COLGALT1, CLK2, NRM, BTAF1, PRPF8, CDIPT, DUSP23, DYNLT1, DSE, WAC, TUBB, COX7C, MIEN1, HNMT, TCF4, ZNRF1, TMEM170B, C2, TPCN1, YEATS2, CD53, WWP1, MIA3, ARHGEF11, DNAJA1, TGFBI, LY96, RFX3, POLE4, DOCK11, STK10, PPP1R12C, FLNA, ARID2, MANEA, SIVA1, ACTB, RBPJ, ERCC6L2, NME8, SSR3, TGFBR1, RAB13, CHMP2B, WASHC4, CCT3, S100A11, NDUFA11, FFAR2, PPP1R12B, SMG7, XPO6, SCARB2, GAA, FMR1, CAMP, IL21R, IAH1, IL18, GNA15, NFE2, FAM89B, PROK2, TIMM17A, ENSA, SAFB2, FARSB, KPNA5, VAMP3, EPC2, ANKRD12, HAT1, PPCDC, COTL1, TRPM7, HERC6, TUBA4A, MGAM, ARMC8, PRKCQ, MCTP1, PPIG, CRLF3, ITM2C, DUS2, SRP19, RBM26, MAN2B2, SMC4, TSC22D4, CKLF, SSR1, BTF3, CD300LF, SELL, ST8SIA1, TRMT1, PARP14, HEATR5A, CEBPB, TP53INP2, KLF13, CCNT2, ZNF638, COA3, PEBP1, IRF2, TLN1, NDUFS4, PIK3AP1, PIK3CA, NOD1, COMMD7, ITFG1, DYNC1H1, HMGXB4, RTF1, TNFSF8, USB1, ETFDH, PHC3, CLEC2D, TXNIP, MKNK2, PSME4, EIF2S3, GPX4, BATF, OCEL1, RASA3, SH2D3C, FBXO7, OGFRL1, DYNLL1, TRIM56, FAM53C, ETFA, CHMP5, ATP6V0E1, TAOK1, KDM6B, TIMM23, PEAK1, YBX3, SIN3B, CD40LG, KDM5C, ARID1B, HDGF, FCGR2B, MAPK13, ARSB, HMOX1, ALOX5AP, SURF4, TBC1D8, PGK1, LRP1, CLNS1A, TULP4, TM2D1, MCEMP1, ALKBH5, TET2, TLE3, SNRPD3, MRPL20, GCNT1, ARFIP1, TTC3, PLEKHO1, ATG3, PTPN6, CCNL1, PITHD1, HK3, BNIP3L, FLOT1, IFIT2, SKIL, STK16, CD14, UBE4B, SRGAP2, TPM4, AKAP13, NDEL1, STRN3, TNIP1, PAIP2, SRSF4, ZCCHC2, RSAD2, HIPK1, RFC1, STK17B, TPRG1L, PADI2, WSB1, PHKG2, APPBP2, TM9SF2, ATAD2B, SWAP70, NDUFB7, PGGT1B, CRISPLD2, CEP85L, ALPK1, TBC1D5, JAK3, PPP1R15B, DLD, NCOA4, UBE3A, IMPDH2, BACH1, SIT1, MTF1, HERPUD1, CSF3R, JMJD6, PPP1R16B, CHSY1, PTOV1, TBCB, TBC1D17, HSPA8, KPNA1, ARHGDIB, ZNF24, SETD5, FCGRT, BCL10, LMO2, MDM2, IPO5, PRKCB, NME6, MIDN, TNRC6B, GRINA, SIPA1, IFNGR1, CPVL, SERINC3, SNRPG, NR4A1, DKC1, UBN1, ARHGDIA, PTPN11, ZMIZ1, SRSF2, PADI4, TBK1, SP110, SRPK1, RNF10, FKBP5, TNNT1, ARHGAP24, DGUOK, HINT3, FAM117A, KIF21B, MGA, MAF, JUN, DHRS9, STXBP2, CASP7, IFI27, RNASE6, RSF1, MX1, BCL6, ARCN1, MSN, LCP2, TMOD3, IRF7, HBA1, ARAP3, CDKN1A, ATP6V0B, PSME2, NOP10, PIP4K2C, FOXN3, PIM2, PPP6R1, DGKD, SECISBP2L, ERGIC3, SNX18, PRKAA1, NRBF2, FTH1, KDM7A, GALM, EHD4, DUSP22, WDR7, AP1S2, MBD4, ELOC, PIK3R5, FAM89A, CPSF4, TFRC, PNRC1, PDE3B, FHOD1, DNAJC13, SLC6A6, SYK, FBL, DPM3, MRPL16, SRP14, ZRANB2, GRK2, PKN2, MINK1, EIF2AK1, ESD, NEMF, SMPDL3A, YBX1, PGLYRP1, E2F2, CSF1, GAS7, MBD2, ADAP2, NUP210, SNCA, TUBA1B, SLC25A3, CD83, HMBOX1, GIMAP6, AHCYL2, EAF1, NFIL3, PRKACB, PRDM2, MGAT1, HHEX, CALM3, GOLPH3, ABHD18, ITM2B, CMC1, MS4A3, HSPBAP1, MYO1F, CHST15, GNS, CST7, KDM3B, IL6R, ZNF106, ABL2, NLRC4, ECI1, DCXR, CYSTM1, KDM3A, DAGLB, JUNB, LIX1L, SARAF, SEC61G, ARL11, NPM1, CLTA, SYCP2, RASSF4, TPRA1, PCMT1, CC2D1B, EIF2B2, TFDP2, FAR1, MAP3K3, TRIM5, MRPL41, NSA2, ETNK1, ZBTB24, ZBTB7B, SORL1, DCUN1D4, ELMO1, RRAS2, NDUFC2, SSNA1, SLC35F6, TMED5, PPP4C, TMEM230, SUCLG1, RNASEL, LPIN2, DYNLRB1, ARL5A, ZMAT2, VPS53, PPP3CA, PML, IFNAR2, SIRPA, FYB1, OAZ1, OAS3, BCLAF1, CD55, FNIP2, COMMD8, CYSLTR1, GBP6, PSMA6, BHLHE40, CCNY, EXOC6B, INPP5A, PSTPIP2, UBE3C, HCAR2, PARG, MZT2B, ALAS2, CUL2, WDR1, CS, P2RY10, PSMA1, SYNGR2, NDUFAF8, FOXO3, PSMB10, SLC38A2, DDX18, MAFB, EIF2AK2, BST2, POLR3D, CEP135, MOV10, CSTB, IER3, SAMHD1, SWI5, PTMA, YWHAG, POLK, MIER1, LGALS1, GYS1, MEPCE, VPS72, RAB8A, FCGR1A, ERAP1, MRPL18, SNRPE, KDM6A, SLC2A3, ZFP36, SRPRA, TRMT112, LAIR1, ELF4, RNMT, CRTC2, AFF1, BIRC6, GSN, IPO7, CSNK1G1, CCAR2, CPD, HEATR5B, GNE, PLEKHA2, SNRPB, ISCA1, RP9, APBB1, ROMO1, MAP4K4, C3AR1, BTBD7, CSNK2B, AZI2, ETS2, RNF5, PSMC3, WDFY2, IFI44L, CTSA, IVNS1ABP, SUMO2, ATXN2L, PAN3, MYH9, PPP1R10, UQCRFS1, RPA2, FAU, CHRAC1, DAD1, ARPIN, DOK2, HELB, SERPING1, PABPC4, NUFIP2, SETD2, TUBB6, PYM1, SSPN, MXI1, SCNM1, DCTN2, RUNX3, MVB12A, EBAG9, RUNX1, RRBP1, ICAM1, ARHGAP18, VPS26B, EIF3K, KCTD2, TAP2, ATP1A1, RILPL2, JARID2, UBAC2, SMARCC1, KANSL1, FAM76B, SIGLEC1, BOLA1, CEPT1, NSD3, NAAA, PGS1, CTNNBIP1, RBL2, SPTLC2, RPA3, CD3D, CARHSP1, TBC1D10C, GAB2, HSP90AA1, ITGA5, PGPEP1, IL1B, CD36, FAM193B, BMX, LACTB, CCRL2, RAD21, MTMR6, UBE2J1, FBXO33, CHCHD7, UBA52, MYO9B, CCND3, GALC, CDC14A, BAZ2A, SLC40A1, PTPRE, TMEM131L, PXK, LDLR, TOB2, NAT1, CD84, GCH1, GNAI2, IL7R, ISG15, SMCHD1, AKAP11, EXOSC3, MRPS34, OAS1, TRPV2, SNX2, CYCS, NDUFB2, TNFSF13B, ATF5, TMEM167B, ZBP1, PLEKHG3, DBI, ZER1, TRIB2, AFF4, TCF7, USP34, YPEL3, LRRFIP1, STK11, UBC, RGS10, CDK13, HIBADH, SMIM14, PAG1, MAN1A1, FRMD8, SYVN1, PNP, CCT7, FNDC3B, GBP5, EVI5, MTMR1, SETBP1, PFKFB3, TNFRSF1B, CMTM6, MRPS31, RHBDF2, MAP3K8, ARFGAP1, OASL, PLGRKT, RRS1, TPR, SLAMF6, NRIP1, LY6E, UBA1, PMM2, SEC62, RGS1, PPIB, ZNF710, ELOVL5, ANKRD13A, SYF2, TMPO, CUL5, ARHGAP25, HNRNPD, CBL, BAG5, SSH2, CLIC4, SS18L2, NDUFB8, PPP2R1B, SRSF6, MARCO, TNFAIP8, CANX, PSMC4, DPYSL2, MRPL54, COXFA4, RNF144B, PLCG2, ZKSCAN8, PGRMC1, TMEM128, PPIA, FCER1G, PTPN22, FGFR1OP2, RPAP2, LCN2, ATP8A1, NRROS, RAB3D, IL13RA1, YWHAZ, SERTAD1, CDC25B, MADD, MACF1, TUBB4B, SRGN, FRY, MGAT5, WHAMM, UQCRC1, CBX4, BIN3, NUDT21, HSH2D, GANAB, VPS13B, ANXA6, BCL2A1, FIBP, NEDD8, IKBKE, PSMC5, MED10, TMBIM6, GPBP1, SVBP, PLAC8, PTMS, BRD2, PCNA, GPX1, CYBA, NUCLEOLIN, TBC1D15, MAN2A1, HEG1, KCNAB2, ACAA2, RP2, HEXB, PNN, PPM1M, CXCR4, PTRH2, LAMP2, SDHA, PIM1, ITGB7, RXRB, BRAP, IFITM3, RAP1B, CTNNA1, R3HDM1, GGNBP2, SF3B6, EIF3D, NMI, PRKAB1, INO80, HELZ2, SPARC, AHCTF1, CIC, YTHDC1, UTY, CWC15, LAPTM5, CHI3L1, CAPNS1, PRDX1, SLC2A1, MFF, EAPP, SOD1, NHERF1, CD160, LGALS3BP, SNRPA1, HMGN2, PSMA4, PARP10, SNRNP27, TSPO, MESD, KLF12, ENO1, YIPF1, EP400, CCDC28A, SLC36A1, NUMA1, CREB1, SENP3, RHOB, JAK2, ZNF706, DUSP6, CNTRL, STOM, PPP4R3A, CASP3, NT5DC2, RASSF1, DENND4C, MMD, SMURF2, KDM2A, SIRT1, USPL1, PNPLA2, FGD4, DRAM1, SIDT2, DDIT3, ITPKB, SF3B4, GALNS, EPB41L3, SACS, TAF10, GNG5, NAMPT, ATP6V1B2, CD28, NT5C3A, ERICH1, PLEKHJ1, PNRC2, KMT2E, NUDCD3, UBN2, PCGF5, CD2AP, COPG1, LPGAT1, CFD, RNF149, ARID5B
